Paper: PMC11621025
Gene lists read by software from the paper's tables and supplementary files (Rummagene). Names were converted to human gene symbols, whatever the organism studied; row order is not kept.

Column: 41592_2024_2496_MOESM5_ESM.xlsx-Sheet1-gene; 41592_2024_2496_MOESM7_ESM.xlsx-intra-lobar_gene_annotations-Unnamed_0; 41592_2024_2496_MOESM7_ESM.xlsx-trachea_gene_annotations-Unnamed_0
Genes (64): ACAN, AGER, ALDH1A3, APOE, AREG, BTG1, CAPS, CCL5, CD52, CD69, CD74, CD9, CDC20B, CENPF, CLDN5, CPA3, CST3, CXCL17, CYB5A, CYP2F1, DCN, FABP4, FBLN1, FCER1G, FHOD3, FOS, HLA-DRA, HPGD, IFI27, IFITM1, IGFBP7, IL7R, KRT15, LCN2, LGALS1, LTF, MGP, MKI67, MSLN, MUC5AC, MUC5B, NAPSA, NREP, PBK, PLD5, RGCC, RGS5, RHOB, RNASE1, RPS29, S100A2, S100A4, S100A9, SCGB1A1, SCGB3A1, SCGB3A2, SPARCL1, SRGN, TAGLN, TFF3, TIMP1, VIM, ZFP36L2, ZG16B

Column: 41592_2024_2496_MOESM6_ESM.xlsx-Sheet1-FAM
Genes (13): ACAN, APOE, AREG, CD74, CYP2F1, FHOD3, HLA-DRA, IFI27, LTF, RHOB, S100A9, SCGB3A2, SPARCL1

Column: 41592_2024_2496_MOESM6_ESM.xlsx-Sheet1-Cy3
Genes (12): CD69, CENPF, CLDN5, CPA3, CXCL17, FOS, IGFBP7, LGALS1, MUC5AC, RGS5, TIMP1, ZG16B

Column: 41592_2024_2496_MOESM6_ESM.xlsx-Sheet1-Cy5
Genes (12): ALDH1A3, CCL5, CD9, CDC20B, CST3, FBLN1, IL7R, MKI67, MSLN, NAPSA, RPS29, TAGLN

Column: 41592_2024_2496_MOESM6_ESM.xlsx-Sheet1-Tex615
Genes (13): CD52, CYB5A, DCN, FABP4, IFITM1, LCN2, MGP, PBK, PLD5, RGCC, S100A2, SCGB3A1, TFF3

Column: 41592_2024_2496_MOESM6_ESM.xlsx-Sheet1-AF750
Genes (12): AGER, BTG1, CAPS, FCER1G, KRT15, MUC5B, NREP, RNASE1, S100A4, SCGB1A1, SRGN, VIM

Column: 41592_2024_2496_MOESM8_ESM.xlsx-Sheet1-AT2
Genes (6): NAPSA, SFTPA1, SFTPA2, SFTPB, SFTPC, SFTPD

Column: 41592_2024_2496_MOESM8_ESM.xlsx-Sheet1-Alv_Macrophage
Genes (10): AIF1, APOC1, CCL18, FABP4, HLA-DPA1, HLA-DPB1, HLA-DQA1, HLA-DQB1, HLA-DRB1, MARCO

Column: 41592_2024_2496_MOESM8_ESM.xlsx-Sheet1-B_cells
Genes (9): AIM2, BANK1, CD19, CD22, CD79A, CD79B, LTB, MS4A1, TLR10

Column: 41592_2024_2496_MOESM8_ESM.xlsx-Sheet1-Basal
Genes (7): DPP4, KRT15, NKX2-1, NPPC, S1PR5, THSD4, TP63

Column: 41592_2024_2496_MOESM8_ESM.xlsx-Sheet1-Club
Genes (5): CEACAM6, CYP2F1, SCGB1A1, SCGB3A1, SCGB3A2

Column: 41592_2024_2496_MOESM8_ESM.xlsx-Sheet1-Mast_cells
Genes (9): CPA3, GATA2, HPGDS, KIT, LTC4S, RGS1, SLC18A2, TPSAB1, VWA5A

Column: 41592_2024_2496_MOESM8_ESM.xlsx-Sheet1-Monocytes
Genes (7): APOBEC3A, CD300E, EREG, FCN1, PLA2G7, S100A12, VCAN

Column: 41592_2024_2496_MOESM8_ESM.xlsx-Sheet1-Mucous_SMG
Genes (9): BPIFB2, CBR3, FCGBP, GOLM1, MUC5B, NKX3-1, SPDEF, TSPAN8, XBP1

Column: 41592_2024_2496_MOESM8_ESM.xlsx-Sheet1-Multiciliated
Genes (10): ANKUB1, CCDC78, CFAP157, DNAH12, DTHD1, OMG, RSPH1, SNTN, TPPP3, TSPAN19

Column: 41592_2024_2496_MOESM8_ESM.xlsx-Sheet1-Neuroendocrine
Genes (9): APLP1, BEX1, CHGB, GRP, NEB, PCSK1N, PHGR1, SCG2, SCGN

Column: 41592_2024_2496_MOESM8_ESM.xlsx-Sheet1-Perichondrial_fibroblasts
Genes (5): CHI3L1, COL6A6, GRID2, KDR, PCDH11X

Column: 41592_2024_2496_MOESM8_ESM.xlsx-Sheet1-Pericytes_airway
Genes (10): ACTA2, COX4I2, COXFA4L2, FAM162B, GJC1, HIGD1B, ITGA7, NOTCH3, RGS5, TAGLN

Column: 41592_2024_2496_MOESM8_ESM.xlsx-Sheet1-Serous_SMG
Genes (10): C6orf58, LPO, LTF, LYZ, ODAM, PIP, PRB3, PRH2, S100A1, ZG16B

Column: 41592_2024_2496_MOESM8_ESM.xlsx-Sheet1-plasma_cells
Genes (6): DERL3, FKBP11, IGLL5, JCHAIN, MZB1, TNFRSF17

Column: 41592_2024_2496_MOESM8_ESM.xlsx-Sheet1-Ionocyte
Genes (7): AKR1B1, ASCL3, ATP6V0B, CLCNKB, FOXI1, SCNN1B, SEC11C
